Paper: PMC5579649
Source: Rummagene, which extracts columns of genes from supplementary tables. Genes are given as human symbols even where the study used another organism, and not in the table's order.

Column: nutrients-09-00856.nxml--Receptor
Caption: receptors AhR (aryl hydrocarbon receptor), PXR (pregnane X receptor), and FXR (farnesoid X receptor). **Table 1**  Receptors involved in host-bacteria communication in the colonBacterial MetaboliteCell-surface receptorsGPR109AGPR43GPR41GPR81GPR91Nuclear receptorsAhRPXRFXR
Genes (7): FFAR2 FFAR3 HCAR1 HCAR2 NR1H4 NR1I2 SUCNR1
